Paper: PMC2693083
Source: Rummagene, which extracts columns of genes from supplementary tables. Genes are given as human symbols even where the study used another organism, and not in the table's order.

Column: v1.xml-Table_2-Gene; v1.xml-Table_3-Gene
Genes (7): EFS FLNC KCNMA1 PITX2 ECRG4 PDLIM4 GSTP1
